Source: Rummagene, which extracts columns of genes from supplementary tables. Genes are given as human symbols even where the study used another organism, and not in the table's order.

Genes (333): RPL18, EPCAM, RPL19, SLPI, RPL41, PRELID1, PEBP1, FAM3B, TCN1, KRT7, RPS3A, RPL22, HSP90B1, NDUFS5, RPS9, CD81, RPL27A, PRDX5, RPL21, BTF3, TRIR, PPIA, TSC22D1, RPL7A, S100A16, HIGD2A, CALM2, RPL6, CSTB, RPS6, RPL10A, RPS26, RPL5, RPL13A, CD74, DAD1, APP, ATP5MG, RPLP1, COPE, S100A11, TNFSF10, PFDN5, CLDN4, JTB, PSMB1, PRR27, LRPAP1, RPLP2, CD63, RPS7, CALR, PPDPF, RPL38, RPS15, GNAS, UBC, LMNA, UBA52, RPS5, CLDN7, RPS16, SAA2, RPL23, TOMM7, SSR4, GADD45GIP1, RPS14, LMO4, LXN, CXCL1, HLA-B, RPS8, HLA-DRB1, AZGP1, EIF3F, SLC25A3, ANXA1, CHCHD2, SPINT2, MGP, TMEM50A, LYZ, EDN1, POLR2L, RPS21, CCNI, ARID5B, PRDX2, RACK1, TMED10, RPS12, CD14, SERINC2, JUND, TMED3, ANKRD36C, TM4SF1, TIMP1, S100A1, WDR83OS, REXO2, CXCL8, SSR2, RPS4X, SYPL1, RPS18, CLU, CLDN3, MUC7, FXYD3, RPS3, UBL5, BEX3, RPL30, COX7A2, CCL28, FAM3D, RPL11, AURKAIP1, PDZK1IP1, B2M, RPS13, SERP1, COX7C, EDF1, ARL6IP5, SCGB3A1, EEF1D, HSBP1, TPT1, MMP7, CEBPD, KRT8, RPL35A, H3-3A, RPS19BP1, RPL4, OST4, PERP, MYL6, COX4I1, PLPP2, CXCL3, PHLDA1, WFDC2, XBP1, S100A13, ARF1, CRISP3, NCOA7, CXCL5, HLA-C, CD24, CDC42EP1, EIF3E, MYL12B, HLA-DRB5, LTF, ODAM, RARRES1, SMDT1, TACSTD2, RPS15A, RPL9, RPL24, RPS11, ACTG1, PDIA3, SERPINB1, RPS23, TNFRSF12A, HLA-A, RPL15, ATOX1, RPS2, FIS1, RPL31, RPL12, GNG5, CHI3L2, COX6C, MGST3, CHCHD10, UQCRQ, IBTK, RPS20, RPL3, NOP53, S100A6, NUCB2, SERF2, RPL37A, DMBT1, PRDX1, GRN, TMEM213, RPL14, RPS24, COX5B, TSTD1, SAA1, FDCSP, HINT1, LGALS3BP, PIGR, DHRS7, RPL35, RPL32, RPS19, RNASE1, SKP1, ITM2B, RPL23A, ENO1, RPL7, CHPT1, CD9, RPLP0, MZT2B, RPL27, MAFF, RPL8, PHPT1, PRSS8, RPL13, EEF1A1, DBI, RPL10, NACA, VAMP8, LCN2, UQCR10, SH3YL1, RPL26, KRT19, SELENOM, CD59, ERH, PHGDH, SLC25A6, TOMM20, NDUFB7, HSPA5, ARL6IP4, SPCS1, DSTN, RNASET2, ELF3, ATP5F1E, FOLR1, BRK1, RPL29, RPS29, OAZ1, SMIM22, UBB, STATH, LAMP2, RPL34, CTSZ, LGALS3, TMEM219, TMBIM6, TMED9, COXFA4, PPIB, MYBPC1, CIB1, TMEM123, ZG16B, RPL37, RPSA, NDUFB10, RPL39, UQCRB, SELENOK, CUTA, TMED2, NDUFB11, NDUFAF3, COX6A1, H3-3B, KRT23, SEC11C, RPL18A, H1-2, RPS28, FKBP2, FCGRT, RPL36AL, ATP6V1G1, PDIA6, RPS25, COX6B1, ATRAID, MYDGF, S100A9, HNRNPA1, ATP5MC2, IFI6, CXCL2, CMPK1, BBLN, CHMP2A, SPCS3, ERP29, SFRP1, MUCL1, H1-10, CLIC1, LRRC26, CLDN10, CD151, KRT18, ELOB, CRYAB, RPS27, RPL36, TMEM59, CALML5, SRP14, SEC61B, KLK11, NDUFC2, RPS27A, TMEM258, CITED4, SEC61G, NUPR1, H1-0, ATP1B1, REEP5
Column: 13287_2024_3833_MOESM4_ESM.xlsx-Ductal_1-Unnamed_0

Genes (284): RAB1A, BAZ2B, SORBS2, HSPA1A, IL1RAP, NEDD9, TSC22D2, ALCAM, SAV1, PACS1, ARIH1, TCF12, BCLAF1, SLC39A8, FHIT, PPP2R3A, ETV6, PTPRK, DNAJB6, IGF2BP2, RBPMS, SOS2, ATP11A, LRBA, PDE4B, LRRFIP2, GMDS, CFTR, MTUS1, FGF13, COBLL1, LNX1, MAST4, SERINC5, PALS1, DUSP16, ASH1L, ARFGAP3, RUNX1, EXOC4, MLXIP, PITPNC1, ARFGEF2, SIK3, YAP1, SEC31A, PDE3A, UBE2D3, ELF2, AFF1, SUSD6, NT5C2, STAG1, MYO5B, PLCB4, STAT3, MYO1E, GSK3B, FOXP1, MBNL2, ATP11B, PAFAH1B1, CBLB, ERO1B, BRAF, CREB3L2, MSN, GNA14, CRACR2A, ARL5B, ELL2, RNF150, DENND4A, SGMS2, ACTR3, BACH2, YBX3, PAM, ZFAND3, AKAP9, IFRD1, HNRNPC, CGNL1, ATOSA, AP1G1, CADM1, GALNT13, DNAJC3, SH3RF1, RALGAPA2, CEMIP2, CUL3, ITPR2, SIN3A, EFNA5, NAALADL2, SVIL, RORA, THADA, BAG3, ZBTB20, CACNB2, MAP4, SESTD1, RBM39, NCALD, ATF6, UBR5, NIBAN1, LRP1B, TBC1D30, RAPGEF2, GPCPD1, VCL, KIAA1217, BAZ1A, MACF1, UBE2H, ARHGAP26, B4GALT5, CCNL1, STOX2, LRRFIP1, PRH2, DTNA, IL6ST, TJP1, AFDN, SPPL2A, CD46, MON2, USP53, GBF1, MYH9, ERBB4, NEBL, PPP1R9A, DLGAP1, CADPS2, KMT2C, JMJD1C, NEDD4L, SLC9A1, HIVEP2, PRKG1, PPP1CB, EIF2AK3, SH3BP4, ZSWIM6, FOXO1, RAB7A, PDE4D, PGCKA1, RBM47, MAML2, ATL2, GBE1, MAML3, CPEB4, THBS1, ARFGEF3, PARD3, DYRK1A, ATF3, BACE2, CDH1, MAGI3, ZFAND6, SRGAP1, ARHGAP32, CHRM3, CHD2, SLC7A1, CDKAL1, ARHGEF10L, MAGI1, FAM107B, SRSF4, ELF1, USP9X, WWC1, ATP2A2, RAB5A, ESRRG, CRY1, UAP1, PRH1, ERBIN, ANKRD17, GPHN, MED13L, ZNF644, ANK3, COG5, STK3, TNS3, ITSN2, CTNNA1, RB1CC1, BMPR2, RAB11A, FAM241A, ARL15, LIMS1, ANKRD36C, NFIA, DDX5, NAMPT, SHANK2, RELB, PLCB1, TANC1, PRKCH, RAB27A, FRK, RAP1B, STK39, ITGA6, TACC2, SNX9, TSPAN5, FUT8, CRIM1, RAB10, TBC1D8, SOD2, ACTN1, MAP7, PHLPP1, FNDC3B, NCOA1, DTNB, CCSER1, NOCT, ITPKC, KCNMA1, CCDC6, ARHGEF12, AGAP1, FNIP2, ANXA2, ARF4, CLIC4, COBL, ARID1B, GOLGA4, PTPRG, RRBP1, SND1, FNDC3A, NPAS2, SPRED2, SLC6A14, ESYT2, NUP98, OGT, NUMB, CLIP1, TAX1BP1, PPP6R3, ABHD5, MYO1D, FNBP1L, PSME4, SHROOM3, AFF4, SAT1, YPEL2, NFAT5, LIMCH1, MYRIP, CD55, FOXO3, FHIP1A, PPP3CA, MRTFA, ST7, CPNE8, DNAJC1, ATP8B1, LDLR, PATJ, CREB3L1, CMIP
Column: 13287_2024_3833_MOESM4_ESM.xlsx-Acinar_1-Unnamed_0

Genes (20): CA6, MUCL1, PRH1, TESC, AQP5, PRR4, CST1, STATH, CST5, PIP, PRB3, LPO, CST2, SMR3B, HTN3, CST4, BPIFA2, P4HB, HTN1, PRH2
Column: 13287_2024_3833_MOESM4_ESM.xlsx-Acinar_2-Unnamed_0

Genes (194): ZNF827, SVIL, GREM2, MEIS2, PRKAG2, RNF150, ZNF704, SND1, SNTB1, PRH1, DIAPH2, CGNL1, PDE3B, SHANK2, CREB3L2, PDE4B, HTN1, KIAA1217, CST4, CHRM3, SETBP1, RSRP1, FGF12, ETV1, STIM1, GALNT13, GNA14, TPD52L1, RALGAPA2, NEBL, PDE3A, SOBP, WNK2, ATP2B2, BCKDHB, RBM47, SLC39A11, CFTR, RNPC3, ESRRG, PBX3, CST5, EXOC4, FOXP2, NR4A3, PLCB1, ZBTB20, XKR6, DEPTOR, STOX2, IGF1R, NPC1, CST1, FGF13, NIBAN1, NFIA, FUT8, PRH2, GPCPD1, THRB, WWOX, COL25A1, CPEB3, NRG3, TNRC6B, CADM1, MCTP2, SORBS2, FARP1, SLC20A2, MED13L, MYRIP, GRIP1, PDSS2, CASZ1, PAX9, SLC22A3, ITPR2, VPS54, PIK3AP1, SLC9A1, BPIFA2, CNTN5, GMDS, ATP10A, LRP1B, LIMCH1, OXR1, CA6, ANKS1B, RBM6, CEP85L, TMEM117, PLIN5, ST3GAL6, STK39, COMMD10, SLC12A2, NRG2, DTNB, LRMDA, FOCAD, ARID1B, ANO1, STARD13, TNS3, MAML2, PPFIBP2, UMAD1, CAMKK1, SIK2, TLN2, CRACR2A, ACYP2, MAGI1, HTN3, FAM13A, ARFGEF3, UNC5C, CADPS2, CST2, AGFG2, RALYL, PRUNE2, ASTN2, KMT2C, ADGRB3, ATM, PTPRG, ANK3, PPP1R9A, LDLRAD3, N4BP2L2, PACS1, CRADD, LPO, TTC28, MNAT1, ELL2, PLCB4, CCSER1, ARL15, FAM20A, PDZRN3, PRKG1, SUPT3H, LARP1, ERBB4, MAML3, PDGFC, TACC2, SEMA6A, PHLPP1, HOOK2, NDRG2, FOXN3, PDCD4, LRBA, NOSTRIN, PDE4D, KDM4C, PLA2R1, ZCCHC2, CACNB2, TBC1D5, GAK, LIFR, ZCCHC7, ARHGEF28, WWC1, TNFRSF19, PBX1, FOXP1, BARX2, UACA, TESC, MEIS1, CTPS1, ITGBL1, ARHGAP29, PPARGC1A, DLGAP1, MLLT3, NCALD, ADAMTS17, CD55, FHIT, RERE, COG5, KCNMA1, COBL, SLC2A9, NAALADL2, IMMP2L
Column: 13287_2024_3833_MOESM4_ESM.xlsx-Acinar_3-Unnamed_0

Genes (230): IFITM2, VIM, FAU, RPL27A, HSP90AA1, RAC2, RNF125, CD8A, TUBA4A, PTPRC, RPS20, IL32, RPL18A, STAT4, LEPROTL1, RPL23A, CDK17, ATP1B3, EML4, RPS27A, SIK3, SPOCK2, FYN, RPL13A, YWHAZ, HLA-B, RPS2, CDC42SE2, SYTL3, RPS15A, JUNB, RPL11, CCL5, RUNX3, RPL41, RPL9, RPSA, RPL12, RPS25, ID2, YPEL5, RPL28, DUSP2, RBM39, MYADM, GZMM, EIF1, RPS27, GZMA, GNG2, RPS14, NFKB1, SLC2A3, DNAJB1, RPL35A, METRNL, RPL3, CLEC2B, CD247, ADGRE5, RPS4X, CEMIP2, RABGAP1L, ZNF331, CRTAM, RPL6, RPL32, CALM1, CYTIP, RPS11, TMSB10, NCOR2, RPS6, MT-ND1, RPL14, ANXA1, PPP1R16B, SRGN, RPS28, RPS15, HLA-C, CNOT6L, MT-ND2, PTMA, RPS29, CELF2, SH3BGRL3, EEF1D, RPS12, SMCHD1, RPL10A, RGCC, RPL39, RPS9, PFN1, STK4, NR3C1, BTG1, ZFP36L2, FTH1, RPLP1, STK17B, RPS3A, NACA, FNBP1, HSP90AB1, RPL27, PBX4, DNAJA1, PELI1, RPL13, RPL24, RPL36, UBA52, RPS21, RPL18, SARAF, RPL34, CMSS1, H3-3B, CDC42, RPL35, PABPC1, CD52, RPL7A, ZEB1, HOPX, TNFAIP3, RPL5, CST7, AKAP13, ARL4C, DDX24, CD69, LMNA, EEF1B2, BICDL1, SKAP1, CMIP, CD2, DOCK10, RPL37, RPS16, UBB, UBE2S, CD44, GZMK, CD3D, RPS7, CYCS, HSPA8, RPL38, GZMH, HLA-A, UBC, RPS19, ABCC1, CAMK4, CD96, CREM, SRSF7, RPL37A, RGS1, HCST, LCP1, RPS8, RPS23, SAMSN1, ZHX2, S100A4, SELENOK, STK17A, HNRNPLL, CHST11, ATXN1, RPLP2, RPL30, ARHGDIB, ANKRD28, ARHGAP15, RALGAPA1, ITK, SUB1, JUND, RPL36AL, PARP8, RNF19A, GRK5, RPL26, RPS24, TSC22D3, RPS5, RPS18, CXCR4, HSPE1, TSPYL2, SLC38A1, TMSB4X, PPP2R5C, RPS3, RHOH, RAB8B, TGFB1, RPS13, ZEB2, MBNL1, REL, CD48, B2M, EZR, PFDN5, RPL10, FAM177A1, CYBA, CD3E, NKG7, RPL19, ZC3HAV1, RPL29, ACTB, CD3G, CCNH, ARID4B, CFL1, TUBA1A, ZFP36, RPL21, TPT1, SRSF5, RPL15
Column: 13287_2024_3833_MOESM4_ESM.xlsx-T_NK-Unnamed_0

Genes (465): RPS13, PPP1R15A, TPI1, KLF10, SBDS, GSTP1, HMGN1, LGALS1, RTF1, RPL36AL, G0S2, CAST, RPS19, FXYD2, POLR1D, GAPDH, RPS4Y1, FHL2, RPL24, FAU, PFN1, TMA7, TUBA1A, NUCKS1, TBCA, NBL1, BCAP31, EDN1, SRSF3, EMP1, DLK2, RPS20, RPS15A, ARL4C, MT-CYB, SLC3A2, SRSF5, UXT, HIGD2A, CEBPD, S100A16, STK17A, MT-ND5, TUBA1C, COX6A1, RPL39, PXDC1, ATP1B3, SMIM26, OST4, CCN2, GAMT, ANAPC16, MZT2A, RPL35A, EEF1A1, ZFP36L1, SIVA1, HMGB1, PNRC1, SNRPB, ADH1C, ANXA2, NPC2, GLUL, RPL6, RPL37, SUMO2, TUBA1B, FOXC1, SLC25A3, EIF1, RAB32, ATP5MC3, ATP5F1B, APLP2, TXNDC17, RPS2, PTPN14, SELENOW, COX5B, BLVRB, SERPINF1, RPL41, ATP1B1, RPL18A, TPT1, FTH1, RPL35, PDLIM4, FST, GPX4, UQCRH, RPS9, CD81, RPS11, SERTAD1, CAVIN1, SLC1A5, ITM2B, ARID5B, CKB, FOS, ST13, ESD, TIMP3, LDHA, CLIC1, TOMM20, RPL5, DUSP2, BACH2, MORF4L1, NFE2L2, COMMD6, RPS25, AOPEP, ADARB2, ANXA11, BTF3, TAGLN2, XRCC5, PKP2, CCNI, ZSWIM6, RAC1, KRT7, KRT15, ADI1, RPL7, TNFSF10, JUND, MYL6, RPL29, MT-ND4, NDUFC1, MRPL51, ERP29, RPL19, JUNB, PRDX1, ACTB, SYT8, DYNLL1, EEF1B2, RPL37A, PSME1, RPS15, MT-CO2, IGFBP6, TRIR, MARCKSL1, CNN2, ENO1, TOMM7, COX8A, KRT14, NDUFB4, PDLIM1, MAP1LC3B, AKR1A1, MT-ATP6, C12orf57, COX4I1, MT1X, NDUFB5, DGKH, MCC, TRIM29, ID4, SLIT2, COX6B1, PRNP, CALML3, RPL23, RPS14, PITX1, RBM8A, HNRNPA3, RPL21, SOCS3, IGFBP7, RPS18, CNBP, RPS5, RPS27A, KRT5, NENF, IGFBP2, RPL36, CCN1, VPS28, PFDN5, RPL28, RPLP1, PTGES3, LDHB, CYSTM1, H1-10, KRT18, KRT8, RPL38, RPL11, NFKBIA, CDC42EP3, DAPL1, NR4A1, PPDPF, SLC38A2, ALKBH7, FOSB, SPATS2L, ATF3, EDF1, NDUFB11, KLF6, RPL30, ETS2, BANF1, UBC, DST, ATP5F1E, SOD1, PRMT1, TACSTD2, ECI1, CXCL8, RPL23A, SQSTM1, PRRG4, CDKN1A, HSP90AB1, COMT, MARCKS, ATP5PF, DYNLRB1, NOP53, NAP1L1, RPS23, HSPB1, TSPO, SLC25A5, BHLHE40, VDAC2, TLE5, RPS3A, TNS4, PEBP1, CXCL1, EIF1AX, UBA52, S100A10, ENAH, SYNE2, HINT1, DDAH2, RPS3, WSB1, ARPC2, S100A6, RASSF6, SNCG, ZFAND5, NUCLEOLIN, ZFP36L2, RPS10, SEMA3C, MRFAP1, NEDD8, LAMB3, MT-CO1, RNH1, MDH2, TNFRSF12A, CD63, SINHCAF, IL32, RPS8, MT-CO3, RHOC, CXCL2, CFL1, CLDN1, SKP1, C19orf53, EIF1B, FUS, YPEL5, XPR1, NDFIP2, TXN, RPL8, KLF4, AREG, H3-3A, ANXA1, PTMA, PPIA, KRT19, HNRNPM, YWHAE, PRDX5, SOX4, SNRPD2, RPL26, PERP, HNRNPDL, APRT, IER3, EIF3D, EIF4A2, EIF3G, KRT17, CLTA, RPL13, MRPL20, TUBB, ATP6V1F, SDHD, WDR83OS, RPS4X, MYC, RPS16, BCAS2, TXNIP, RND3, MT-ND3, S100A11, ACTG1, AHNAK, EIF5, MZT2B, PLP2, RPL31, RPL18, TNC, IFITM3, EIF4G2, PRDX6, PRDX2, RPL9, XRCC6, SAP18, EIF3K, FXYD3, RPL27A, CCT4, SYF2, OAZ1, SFN, GADD45B, SRI, JUN, RPL7A, RPL10, EEF2, RPS28, DUSP1, EEF1D, ATP5F1D, KLF5, COXFA4, ATP5MG, COX5A, ANP32B, SF3B6, ATP6V1G1, ATRAID, SMDT1, NCOA7, DNAJB1, S100A2, SELENOP, RPL4, RPL32, BEX3, EGR1, RSL1D1, CLU, ALDH3A2, RAN, DEFB1, RACK1, RPL10A, TM4SF1, RPL12, FOSL1, CAV2, EIF3F, RPS6, RPSA, IRF6, ITGA2, RPS7, CIRBP, SET, SLC25A6, BTG2, RPL15, LMNA, ATP5MC2, YBX1, SRP14, RPL13A, CUTA, YBX3, UBB, RPL34, CD9, NACA, UBXN1, H3-3B, SH3BGRL3, LAMTOR4, RPS29, RPS27, NDUFS5, TSC22D1, COX7C, RPS21, BAG1, F3, ATP5PO, PKM, CXCL3, IER2, CTSD, RPLP2, MYL12B, EIF3E, RPL27, RPLP0, SCPEP1, CYCS, ID3, HNRNPK, CHCHD10, RPL14, ID1, RSL24D1, UQCRB, MYL12A, TGIF1, NPM1, MT2A, H2AZ1, RPS12, IER5, HNRNPA1, TFCP2L1, LY6E, RPS24, ADIRF, C11orf58, LAPTM4A, PRXL2A, CAMTA1, GADD45A, RPL3, RPL22, LGALS3, TUBB4B, FOXQ1, SERBP1, MET
Column: 13287_2024_3833_MOESM4_ESM.xlsx-Basal_ductal-Unnamed_0

Genes (238): ATP5MC3, PRDX6, SLC25A23, CAST, MUC1, SOX4, SLC25A3, EHF, MT2A, MPC2, SLC5A5, ATF3, SLC6A6, PYGB, PARM1, CPPED1, ANO4, PPTC7, GSTP1, IDH2, MDH2, CACHD1, RAP1GAP, ATP13A5, ATP5F1E, S100A11, WNT5B, COX5A, IGFBP5, CAMK1D, SORBS2, KLF6, WFDC2, GDF15, LDHB, ATP5F1A, TFCP2L1, NR3C2, S100A2, FMN1, TGFB2, PPM1L, ATP5PD, SERF2, ATP1B1, AKAP6, UQCRB, SLC25A6, UBB, IKZF2, TSHZ2, GADD45G, MT3, ATP5F1C, CIB1, PPARGC1A, TMBIM6, NDUFB9, BSG, ATP6V1C2, RCAN2, PRDX5, KCNMA1, FTH1, UQCR10, HES1, BHLHE40, COX6B1, SLC26A9, DEFB1, ATP5PF, ATP5MC1, RAB10, GADD45B, NNT, HINT1, NAALADL2, SLC24A3, ANXA1, CALML3, CKMT2, DECR1, ATP5ME, WDR72, FXYD2, ELF3, TPI1, PPIA, NDUFV1, EXPH5, PRDX2, CHCHD10, NCKAP5, MGAT5, SQSTM1, COX6C, CKB, SNX29, PEBP1, NDRG1, NDUFB7, TMEM116, LGALS3, COX7A2, PLLP, COX4I1, FGD4, SCNN1A, ESRRA, RPL18A, IVNS1ABP, COX7B, GALNT17, TMEM213, CA8, GAPDH, MYO19, DHRS2, MSI2, ATP5F1B, KCNJ16, PHYH, CD24, MAPT, KLK1, TTN, HMCN1, ATP5PB, SLC25A5, AHCYL2, ASAH1, PDE5A, KRT18, IFI27, COXFA4, NPC2, PRDX3, TANC2, CCBE1, HSD11B2, SRP14, MEIS1, CTSD, TECR, BACE2, ATP5MC2, NDUFA1, MDH1, EYA2, FHIT, HLA-B, NDUFS8, KRT19, PLCB1, SEMA3C, NTN1, ATP5PO, ETV6, CPEB3, SLC25A12, FABP3, DDIT3, NICOL1, ESM1, HOPX, ESRRG, ATP5F1D, EZR, COX5B, SLC3A2, C16orf89, MYO10, HSPA8, UQCRC1, ERC1, PKM, NDUFB10, CAMK2N1, HADHB, IQGAP2, CYCS, DDT, NAV2, COX6A1, ABLIM1, NRXN3, NOS1, QPCT, ZBTB7C, ECI1, CYC1, NDUFS7, PLCL1, CRYAB, LARGE1, ENO1, CD9, SLIT2, LRMDA, MAGI2, MRPL41, FUT2, ATP5MG, LY6E, KAZN, UQCRH, NUBPL, CDK14, SYN3, ATP1A1, JMJD1C, CACNA1C, HSPB1, DUSP1, APLP2, ZNRF3, CYSTM1, CD47, TSTD1, COX7C, CD59, TMEM61, KRT8, H3-3A, NDUFB2, LLGL2, MPPED2, SHROOM3, DHRS7, S100A6, PBX1, EDF1, SYT7, RASAL2, SPIRE1, PLEKHA5, PALLD, COX8A
Column: 13287_2024_3833_MOESM4_ESM.xlsx-KLK1_ductal-Unnamed_0

Genes (896): RPL26, RPL12, SOCS6, AGAP3, ZC3HAV1, NPM1, EPB41L3, LILRB4, ATP5MC2, HDAC9, USP12, TMSB4X, SRSF5, DBI, SLC9A9, RPL41, PAG1, OSBPL8, EIF5, RPLP1, GPSM3, ALOX5, RAB32, CLDN1, RNASET2, RGCC, RPL29, UCP2, RPS3, FTL, SLA, PAPSS2, ZFAND5, HSPA8, ATP2C1, ZEB2, LY96, FMNL1, MTHFD1L, EIF2AK3, G0S2, CHST11, NUDT3, ARHGAP18, LPCAT2, ZMIZ1, ABCG1, ALCAM, PEAK1, IL10RA, JPT1, SLC25A5, PPP1R2, LRP1, ZFAND2A, TMEM176B, TNF, MEF2D, C1QC, UBE2D3, SLC7A5, CAPZA1, SLC15A4, CAMK2D, JAK1, RAB7A, RPS15, MB21D2, MAPRE2, TPT1, RPS11, VOPP1, C1orf54, HCLS1, SNN, CMTM6, NLRP3, HLA-B, ATP6V0B, PHACTR1, CH25H, EIF3F, SMAP2, TSC22D3, RPS3A, C3, RPL30, SLCO2B1, CFLAR, RASGEF1B, CELF2, MBP, SYK, GRK3, BCL2, H3-3A, RPS20, STAB1, PYCARD, ATP6V0D1, CD44, RASAL2, EVI2B, RUNX1, ARAP1, EPB41L2, SORL1, EMP3, ZC3H12C, RPS15A, ATP13A3, RPS29, COXFA4L3, RPL7, JMJD1C, VIM, CYRIB, SEC11A, PREX1, FTH1, AXL, CHMP1B, DRAP1, KLF6, KHDRBS3, CEP170, SRSF7, RPL27A, INSIG1, GNB4, PDE4B, BAG3, FOS, LCP1, CD4, DDX5, F13A1, ELF1, RPL10, RPS4X, ZNF618, TGFBR1, CDC42, CYTH1, RAC1, ACTG1, GBP2, CREB5, CDV3, RBM3, RGS1, GNA13, PRDM1, RPL3, NR4A3, SQSTM1, RPL28, TSPO, CLIC1, COX4I1, RPL38, TENT4B, PLEKHO1, EIF3H, RBPJ, HIF1A, SNX29, DOCK5, NACA, ATP6AP2, KLHL6, NFAT5, RPS23, CORO1C, LGALS1, P2RX7, LMNA, HSPD1, CLEC2B, CSGALNACT2, MYADM, PAK2, UBC, ITGB2, SH2B3, SGK1, ADAM9, HBEGF, ITM2B, CTSS, MCTP1, C5AR1, APOE, CST3, EMILIN2, EFHD2, CSF1R, JARID2, H2AZ2, HSPA1B, IFNGR2, RPS19, HNRNPA2B1, SRGN, RPL21, RGS12, CD83, MYO9B, RNF144B, ADGRE2, HNRNPDL, FGL2, LAIR1, TRA2B, SLC25A3, CTTNBP2NL, IRAK3, EVI2A, IDS, NCKAP1L, DENND5A, FCGRT, OGFRL1, P3H2, OTUD1, PRXL2C, MCL1, SKAP2, MAP3K8, RTN4, CD302, CEBPD, RB1, PDIA3, TNFAIP8, YWHAH, TUBA1B, TANC2, TKT, ETF1, PGK1, RPL6, ZFHX3, C1QB, GNG5, DOCK10, PEA15, PTPRE, ZNF267, APEX1, STK17B, ME2, IPMK, ARPC3, CXCR4, EIF1, PPIA, ZNF804A, PACSIN2, INPP5D, CALM1, RASSF4, ELL2, IER3, BIN2, CD74, ATP8B4, ARHGAP15, REL, PSMB3, PPARD, CCL3, PELI1, SLC7A7, PCBP1, LGALS9, RPL27, CAPG, METRNL, PTGS2, DOCK2, TAOK3, UGCG, MT2A, GAB2, RPS9, POMP, MTDH, BASP1, NAMPT, PRRC2C, CCL4, NRARP, NANS, RPL15, ATP5F1E, AMPD3, RACK1, HSPA1A, FCGBP, CYTH4, GAPDH, NFKBIA, STK38L, ROCK1, TENT2, RELB, CSK, UBA52, SH3BGRL, SUMO2, RPL19, PTPN1, MS4A4A, LIMS1, GLUL, QKI, HNRNPA0, GNAQ, UBE2E1, ASAH1, C9orf72, CTNNB1, ARPC2, CSTB, LYN, LDLRAD4, FYB1, KLF2, ARPC4, RHBDF2, PLD4, PABPC4, PLAUR, RPS27, HNRNPK, UBE2E2, HLA-A, NCOA4, GRB2, RPL9, PLIN2, CAPZB, RPS8, PILRA, HEXB, MFSD1, APOC1, SERPINA1, SNX9, GPR34, HNRNPU, MEF2A, MS4A7, SELENOK, RHEB, CD37, PALD1, SIPA1L1, WIPF1, IL1B, TEX14, SET, RPL31, CYBA, ADAM28, BRI3, UPP1, HAVCR2, OLR1, LDHB, HLA-DQB1, RPL4, ETV5, FPR1, PCGF5, NFKB1, CCNH, BHLHE40, ARHGDIB, ADAM17, DDX39A, SLC25A33, UBE2A, TMCC3, SLC43A2, SPAG9, SLC3A2, CD63, CD68, ARPC5, CTSD, CDC42SE1, ZFAND3, CUX1, HLA-DPA1, PSMB6, RNF130, CDC73, AKAP13, RILPL2, HLA-DOA, PPT1, CSRNP1, RPSA, TUBA1C, NPC2, CFL1, RPL22, RASGRP3, MAT2A, RPS6, PSMA7, PFN1, EIF1AX, GDI2, RASA3, MNDA, PPP1R15A, RGS19, TREM2, FNBP4, SRGAP2, CLK1, FXYD5, HTRA1, MYLIP, ARHGAP22, RPL35, SLC8A1, RPL36AL, TTYH2, APBB1IP, RHOH, ATP6V1B2, GPX4, RPL39, PSMC4, NR3C1, TM6SF1, RAP1B, IFNGR1, C1QA, COMMD6, MALT1, BCAT1, JAZF1, LST1, RPS14, TCF4, ITGAV, CCDC88A, VMO1, OAZ1, IL18, REV3L, RAB31, NEU1, SUB1, LIMD2, IER5L, SNX6, WASF2, ARRB2, TMSB10, TIMP2, AGO3, CCL2, PTAFR, HLA-DMA, CKS2, TCP1, FERMT3, EIF4E, ANKRD33B, GNAI2, RPL32, SLC1A3, HSP90AB1, MAFB, WSB1, RPLP2, ANKRD10, RPL22L1, GLIPR1, SERPINB9, YBX1, ARHGAP24, IGSF6, HSP90AA1, TUBA1A, FUS, RAPH1, IER5, SRSF3, RPS21, NAP1L1, SLC25A6, CLEC7A, AP2S1, GPAT3, CYBB, RAPGEF1, LGMN, CD69, SAT1, SERPINB6, MS4A6A, SPI1, CORO1B, ELMO1, BAX, CCL4L2, PTP4A2, DDHD1, PNRC1, LPXN, CTSC, SAMHD1, MARCKS, RCC2, YWHAB, RFTN1, PTGS1, FRMD4B, RAC2, HLA-DQA2, NFKBIE, MAPKAPK2, CHD1, AOAH, KCNQ3, LTC4S, FCER1G, PLEKHA2, TACC1, ST3GAL6, YTHDF3, LAPTM5, ABCA1, TLR2, FNIP2, PRR13, GNB1, GNAI3, ACTR2, DNAJA1, EEIG2, ODC1, DOCK4, HLA-DQA1, CD81, MRC2, FAU, TYROBP, RPS24, CD53, TNFAIP3, TAGLN2, PTPRC, DSE, RPL23A, NRP1, IFI16, CNDP2, CYCS, HCK, AIF1, CTSL, RASSF5, RPS27A, ZNF106, AFF4, DUSP2, DYNC1H1, PRPF38B, RPL5, CTSB, PRKCA, FCGR3A, KLF4, GYPC, GPR132, PPIF, ZSWIM6, ELOC, SRSF2, ZFP36L2, ARL6IP1, GLRX, ICAM1, BID, SLC16A10, RIPK2, VSIG4, PNPLA8, HLA-C, CPVL, PTPRJ, EEF1A1, TRIB1, NR4A2, SNX3, HLA-DRB5, ANP32B, COTL1, TGFBI, H2AZ1, CSF2RA, KDM6B, EEF1B2, VEGFA, CSNK1A1, TWF2, PLEK, GSTO1, DUSP1, SH3BGRL3, ATP6V1F, BIN1, TIAM1, ID2, RHOG, GPR137B, FABP5, RPS13, TNFSF12, SYAP1, PCBP2, RPL13, MACROH2A1, GPRIN3, IGSF21, GLS, RALA, TLE3, NRP2, MAP2K1, ZNF331, CAMK1D, UST, RPL18A, CORO1A, CYRIA, CHORDC1, PMAIP1, UBASH3B, DEK, ASAP1, CKLF, UBL3, ARL6IP5, TNFRSF1B, EEPD1, LIPA, HCST, S100A4, AKIRIN2, IFI30, HLA-DMB, HMGN2, PICALM, LAMTOR4, DRAM2, EML4, ANP32A, ACSL3, MTHFD2, IRAK2, RGS2, PFDN5, MAP4K3, P2RY13, NINJ1, LRMDA, LITAF, TBC1D9, STK10, TAMALIN, LAP3, TPI1, S100A10, TPM3, TRAF3, PRDX1, MGAT1, RHOB, RP2, HNRNPF, ACSL1, DUSP5, BMP2K, HLA-DRA, H3-3B, GK, EIF3K, BST2, GABARAPL1, TGFB1, THEMIS2, PGLS, HMGB1, BTG1, KIF1B, MEF2C, LAT2, CD48, TBXAS1, PDE4A, HSPE1, UVRAG, RASSF3, JMY, AMD1, RPL18, RUNX3, PKM, ABL2, PDE8A, MOB1A, RPL13A, ATP1B3, ITGAX, SLAMF7, GMFG, CXCL8, FOXN3, CREG1, SKIL, VSIR, RPL37A, RPL35A, ZC3H15, B3GNT5, PSAP, GPR183, TAGAP, TXN, NFKBID, NDUFB5, PIK3R5, RPS10, S100A11, TANK, MYL12A, HLA-DRB1, ALOX5AP, PFKFB3, LRRFIP1, EIF3G, HSPA6, HAMP, ATP2B1, BZW1, BHLHE41, RPL37, DUSP4, SLC15A3, CYFIP1, TET2, C1orf162, CTSZ, RPL23, IKZF1, SNX8, BTF3, CD300A, RPL34, TXNIP, HERPUD1, IRS2, JUND, DNAJB6, ARSB, GSTP1, HLA-E, CCNI, UBXN1, HNRNPA3, PABPC1, HADHA, SDCBP, ACER3, KYNU, ANXA5, RHOA, RGS10, A2M, FBXO11, SPP1, TOR3A, ZFP36L1, DOCK8, HSPH1, DYNLL1, TLN1, CIITA, KCTD12, ADAP2, CXCL16, SFMBT2, CD99, NFE2L2, SRGAP1, FRMD4A, RPS12, GADD45B, BCL2A1, ANKRD44, HSPA9, PARVB, GAS7, MSR1, BNIP3L, LCP2, ACTB, HPGDS, RAB20, PLEKHB2, SH3KBP1, PTMA, CTSH, IL13RA1, CEBPB, YWHAZ, ACTR3, CLEC9A, HMOX1, ZFY, NFKBIZ, SEC14L1, NCOR2, GTF3A, ARL6IP4, MTPN, DAZAP2, LY86, RPS18, DPYSL2, LHFPL2, ARL8B, VASH1, CD58, MAP4K4, PRPF40A, CREM, GPR155, RIN3, HLA-DPB1, CNPY3, ADRM1, SAMSN1, ETV3, PLXDC2, MAF, B2M, RPS2, DNAJB1, MAP1LC3B, RANBP2, CAP1, ARPC1B, CD14, RAP2B, RNF149, STX11, RPL11, FMNL2, IRF2BP2, RBM8A, ANKRD11, ENTPD1, ARL4C, CPED1, RPS7, ABR, MANBA, GNA15, FCGR2A, GRN, TNFSF13B, CCL3L1, CCND2, RPS16, MAP3K2, ADCY3, CD86, SPRED1, PTGER4, PLAU, RAP1A, B4GALT1, ABI1, IRF8, RHOQ, TYMP
Column: 13287_2024_3833_MOESM4_ESM.xlsx-Macrophage-Unnamed_0

Paper: PMC11346288 (part 1 of 2)
